Source: Rummagene, which extracts columns of genes from supplementary tables. Genes are given as human symbols even where the study used another organism, and not in the table's order.

Genes (1200): AASDHPPT, AASS, ABCC9, ABCD2, ABHD13, ABHD2, ABITRAM, ACAA1, ACKR3, ACSL4, ACSS1, ACTN4, ACTR2, ACTR3, ACYP1, ACYP2, ADAM9, ADAMTS9, ADAT2, ADCY5, ADD3, ADH1C, ADPRM, ADPRS, ADRA1B, ADRA2A, AFAP1, AFF4, AFG2A, AGAP6, AGFG1, AGT, AHNAK, AIDA, AIMP1, AK6, AKAP6, AKAP7, AKAP8L, ALDH6A1, ALG1, ALYREF, AMMECR1, AMT, ANAPC10, ANAPC11, ANK1, ANKLE2, ANKRD1, ANKRD10, ANKRD36, ANKRD36C, ANKRD40, ANKRD49, ANO2, ANP32B, ANXA6, AOPEP, AP1AR, APLNR, APLP2, APOBEC3G, APOLD1, APP, ARHGAP26, ARHGAP42, ARHGEF12, ARHGEF3, ARL4A, ARL6IP1, ARLN, ARMC2, ARMCX2, ART3, ATE1, ATF2, ATF4, ATL2, ATP13A3, ATP1A1, ATP1A3, ATP2B1, ATXN3, ATXN7L3, B4GALT1, BBS5, BCHE, BCL2L1, BDH2, BEST1, BIN2, BLOC1S2, BLTP1, BLVRB, BLZF1, BMPR1A, BOLA2, BRAF, BRK1, BRWD1, BTBD6, BTF3, BTK, BTN3A2, BZW2, C10orf67, C11orf58, C11orf71, C14orf119, C15orf61, C18orf32, C1GALT1C1, C1orf105, C1orf54, C2orf76, C4orf46, C5orf46, CA1, CALY, CAMTA1, CANX, CAPZA2, CARD9, CASD1, CBX5, CBX8, CCDC124, CCDC141, CCDC142, CCDC144A, CCDC167, CCDC178, CCDC3, CCDC51, CCDC59, CCDC63, CCDC80, CCDC88A, CCL14, CCL2, CCL4, CCNB1IP1, CCND2, CCNG1, CCNH, CCNJ, CCRL2, CD163, CD180, CD3D, CD68, CD7, CDC42, CDC42BPA, CDC42BPB, CDK20, CDK5R2, CDK8, CDK9, CDKN1B, CDKN2C, CDKN3, CEACAM4, CEBPB, CEBPZ, CENPH, CEP104, CEP85L, CEPT1, CERS6, CES1, CETN3, CFAP418, CFAP68, CGRRF1, CHCHD1, CHCHD10, CHCHD2, CHCHD4, CHCHD7, CHD2, CHEK2, CIDEB, CIMAP3, CLDN11, CLDN23, CLDND2, CLEC2B, CLEC4G, CLIC4, CLTB, CMAS, CMC1, CMC4, CNOT3, CNPY3, CNTF, COA1, COA4, COA6, COL15A1, COL21A1, COL6A1, COMMD3, COMMD6, COMMD8, COPA, COPS5, COPS6, COQ3, CORO1C, COX14, COX4I1, COX7A1, COX7A2, COXFA4, CPEB4, CPLANE1, CPNE4, CPSF2, CRABP2, CRACD, CREBZF, CRELD2, CRIP2, CRLF1, CRYM, CSAD, CSNK1D, CTAG2, CTBP2, CTNNB1, CTNND2, CTSD, CTSG, CTSZ, CWC15, CX3CR1, CXCL1, CXCL10, CXCL5, CXCL9, CXCR1, CXXC1, CYB5B, CYBB, CYP4F12, DAB1, DAD1, DBI, DCBLD2, DCTN5, DCTN6, DCXR, DDA1, DDX17, DDX3X, DENND4A, DEPDC5, DES, DGKG, DHX32, DIABLO, DIPK1C, DIS3L2, DKC1, DKK3, DLG1, DNASE1L1, DNM2, DOCK9, DPP7, DRG1, DSCC1, DUSP28, DUT, DYNC1H1, DYNC1I2, DYNLT1, DYRK4, EAPP, EBAG9, ECI2, ECRG4, EEF1B2, EEF1D, EEF1E1, EFNA1, EID3, EIF1B, EIF2A, EIF2S2, EIF2S3, EIF4A2, EIF4E, EIF4EBP2, ELAC2, ELMO1, ELN, ELOVL5, EMC1, EMG1, ENG, ENO1, ENTPD6, EOLA1, EOLA2, EPDR1, EPHA4, EPS15L1, ERGIC3, ERV3-1, ESYT2, ETNPPL, EVI2A, EWSR1, EXOC6B, EXTL2, EXTL3, EZR, F2RL3, FABP3, FAM162A, FAM174A, FAM174C, FAM185A, FAM216A, FAM217B, FAM220A, FAM229B, FAM43B, FAM47E, FAM81B, FASTKD3, FAU, FBXO16, FBXW2, FBXW8, FEZ1, FGF14, FGF2, FGFBP2, FGFR1OP2, FHL2, FKBP9, FLNC, FLT3LG, FN3K, FOXO1, FRMD3, FRMD5, FRMD6, FRRS1, FSAF1, FTL, FUBP1, FUS, FXN, FXR1, G3BP1, GADD45A, GADD45G, GART, GATA5, GBP3, GCOM1, GDI1, GGCT, GIMAP4, GIN1, GINS2, GIPC2, GJA9, GLG1, GLI1, GLMN, GLO1, GLUD1, GMNN, GNB1, GNG2, GNG5, GNGT2, GNPDA2, GOLIM4, GPANK1, GPATCH2L, GPR180, GPR25, GPR34, GPR75, GPRC5B, GREM1, GSKIP, GSN, GSPT1, GSR, GSTA4, GSTM1, GSTM3, GSTO1, GSTZ1, GTF2IRD2B, GTF3C6, GUCA1C, GYPC, H1-2, H1-4, H2AC25, H2AZ1, H2BC5, HAS2, HAUS1, HBB, HECTD2, HERC2, HERC3, HERC4, HIF3A, HINT3, HLA-DQB1, HMGN2, HMGN3, HNRNPD, HNRNPL, HNRNPM, HOMER3, HOXB2, HP, HSD11B1, HSP90B1, HSPA9, HSPB3, HSPE1, HTR4, HYCC2, HYLS1, HYPK, IDH3A, IDO1, IER3, IER3IP1, IFIT1, IFIT3, IFITM3, IFT25, IFT80, IFT88, IFTAP, IGFBP4, IGFBPL1, IGSF10, IKBKG, IL17D, IL18RAP, IL33, IL6ST, IMMP1L, IMMP2L, INKA1, INPP5B, INSYN1, INTS12, INTS8, IQCE, IQSEC3, IREB2, IRF2BPL, IRS2, ISCU, ISG15, ITCH, ITGB3BP, ITLN1, ITM2A, ITPR2, JDP2, KCNIP4, KCNK15, KDM4C, KDM5A, KGD4, KIAA1549, KIAA1586, KIDINS220, KIF1C, KIF20B, KIF27, KIF9, KITLG, KLHDC9, KLHL11, KLHL24, KRCC1, KRT10, KRT8, LACTB2, LAMA2, LAMB2, LAMTOR2, LAMTOR5, LARP4, LARP4B, LENG8, LEPR, LGALS3, LGALS9, LIAT1, LIFR, LIMD2, LIN54, LIN9, LIPT1, LMAN2, LMBR1, LMOD2, LMTK1, LMTK3, LNPEP, LPCAT3, LRATD1, LRCH3, LRP1, LRPAP1, LRRC43, LRRC49, LRRC59, LRRFIP1, LRRFIP2, LSM1, LSM7, LTBP4, LXN, LY86, LY96, LYPLAL1, LYRM1, LYRM7, LYRM9, LYSMD2, MAD2L1BP, MAGEF1, MAGEH1, MAGT1, MAP10, MAP1LC3B, MAP3K6, MAPK4, MAT2A, MB, MCEE, MCL1, MCTS1, MDK, MDM2, MED13L, MED19, MED24, MERTK, MEX3C, MFN2, MICOS13, MITD1, MKKS, MKLN1, MLPH, MLXIPL, MMP2, MNDA, MOB4, MON1A, MOSPD1, MPP3, MPPE1, MPV17L, MRPL13, MRPL15, MRPL16, MRPL20, MRPL22, MRPL27, MRPL32, MRPL33, MRPL34, MRPL40, MRPL52, MRPL54, MRPL57, MRPS18C, MRPS22, MRPS23, MRPS31, MRPS33, MSL2, MSMO1, MSN, MT1HL1, MT1M, MTA2, MTERF3, MTHFD1L, MTOR, MTUS2, MTX2, MXI1, MXRA7, MYD88, MYO18A, MYO1D, MYOM3, MYOZ1, MYSM1, MZT2A, N4BP2L2, N4BP3, NAA20, NAA38, NAA50, NABP1, NAGLU, NAT1, NBEAL1, NCAM1, NCBP1, NCBP2AS2, NCLN, NCOA3, NDN, NDUFA12, NDUFA13, NDUFAB1, NDUFAF2, NDUFAF3, NDUFAF5, NDUFB1, NDUFB10, NDUFB3, NDUFB6, NDUFB9, NDUFS1, NDUFS4, NDUFV3, NF1, NF2, NFIL3, NFU1, NGRN, NHERF2, NHLRC2, NHP2, NIF3L1, NIP7, NKRF, NME5, NME7, NMI, NMRK1, NNMT, NNT, NOC3L, NOL7, NOP10, NPAS2, NPC1, NPM1, NPPB, NPPC, NR0B2, NRAP, NRM, NSD1, NSF, NT5C3A, NUDT21, NUDT6, NUMB, NUS1, NUTF2, NXN, NXPE3, OGA, OGDH, OGN, OLIG1, OMD, OPHN1, ORC6, OSBPL1A, OSGEPL1, OSMR, OTUD7A, OXER1, OXSM, P2RY1, P4HB, PA2G4, PABIR3, PABPN1, PACSIN3, PARD6B, PARVA, PCBP2, PCDHGC3, PCNA, PCSK1N, PDCD10, PDCD4, PDE8B, PDHB, PDIA3, PDIA4, PDK4, PDRG1, PDXDC1, PDZD11, PECAM1, PF4, PFDN4, PFDN5, PGAM5, PGAP4, PGBD5, PGD, PHF11, PHF21B, PHLDB1, PHYH, PIAS2, PICALM, PIGF, PIGP, PIGT, PIH1D1, PIK3C3, PIN4, PJA1, PKIA, PKIG, PKM, PLA2G4F, PLCG2, PLD6, PLEKHA8, PLEKHM2, PLGRKT, PLSCR3, POLG2, POLR2A, POLR2G, POLR2I, POLR3E, POLR3GL, POLRMT, POMK, POMP, POP5, PPA1, PPA2, PPFIBP1, PPIL3, PPP1R12C, PPP2R1B, PPP3CC, PPP3R1, PRADC1, PRCC, PRDM5, PRDX2, PRDX4, PREX2, PRICKLE4, PRKAA1, PRKAA2, PRKACA, PRKACB, PROK2, PRORP, PROSER3, PRPH, PRR11, PRR15, PRR32, PRTFDC1, PRTN3, PSIP1, PSMA2, PSMB5, PSMD10, PSME1, PSMG2, PTGDS, PTGES3, PTP4A3, PTPN1, PTPRG, PURB, PUS3, RAB11B, RAB1B, RAB20, RAB21, RAB3GAP2, RAB42, RAB5IF, RAB9A, RABEPK, RAC1, RALGAPA2, RAP1GAP, RASAL3, RASSF3, RAVER2, RBBP5, RBIS, RBKS, RBM26, RBM34, RBP7, RDH5, RERGL, RFC5, RFESD, RGS2, RHOB, RHOJ, RMND1, RND1, RNF113A, RNF152, RNF180, RNF181, RNF212, RNF213, RP2, RPA2, RPA3, RPL10A, RPL11, RPL13, RPL17, RPL22, RPL22L1, RPL23, RPL23A, RPL26L1, RPL27, RPL27A, RPL29, RPL31, RPL32, RPL34, RPL37, RPL37A, RPL39, RPL4, RPL41, RPL7, RPL7L1, RPP38, RPS10, RPS12, RPS14, RPS15, RPS17, RPS18, RPS19, RPS21, RPS23, RPS24, RPS27A, RPS27L, RPS29, RPS3A, RPS4Y1, RPS5, RPS7, RPSA, RRAGA, RRN3, RRP12, RSRC1, RTN4RL2, RUFY2, S100A1, S100A10, S100A13, S100A4, S100A8, S1PR4, SACK1G, SAE1, SAFB, SALL1, SALL2, SAMHD1, SBNO1, SCAF4, SCARF1, SCML2, SCOC, SDR39U1, SEC23IP, SEC24D, SEC63, SERPINE1, SERTAD2, SETD5, SF1, SFMBT2, SFR1, SH3BGR, SH3KBP1, SH3RF2, SIX4, SKIC8, SKP1, SLAIN2, SLAMF6, SLC14A1, SLC16A10, SLC20A2, SLC25A13, SLC25A27, SLC25A42, SLC25A51, SLC25A53, SLC29A2, SLC2A1, SLC2A4, SLC33A1, SLC35D4, SLC35F1, SLC35F5, SLC38A6, SLC44A2, SLC6A6, SLC7A2, SLC7A7, SLC8A1, SMAD4, SMARCE1, SMCHD1, SMCO4, SMG8, SMIM12, SMIM15, SMIM19, SMIM20, SMU1, SNAI3, SNAPIN, SNPH, SNRNP200, SNRNP35, SNRNP70, SNRPD2, SNRPE, SNRPF, SNRPG, SNRPN, SNX7, SORT1, SOST, SOX15, SOX18, SPAG7, SPATA24, SPCS1, SPG7, SPIDR, SPN, SPRED3, SPTAN1, SPTBN1, SPX, SRGAP2C, SRP14, SRP9, SRPX2, SRRM2, SRSF1, SRSF4, SSBP2, SSR4, STAT3, STAT4, STBD1, STK17B, STK4, STRN, STT3A, SULT1A1, SULT1A2, SULT4A1, SUMO4, SURF1, SYDE2, SYNE3, SYNPO2, SYT2, TAF15, TAF8, TAFA5, TANK, TASL, TATDN1, TBCEL, TBX20, TC2N, TCEAL4, TCF24, TCP11L2, TDG, TENT2, TGM2, THAP10, THBS1, THNSL1, THRAP3, THTPA, TIA1, TIMM10, TIMM23, TIMM8B, TIMM9, TIPE3, TKTL1, TLK1, TLN1, TMA7, TMEM109, TMEM126A, TMEM126B, TMEM134, TMEM160, TMEM165, TMEM178A, TMEM204, TMEM216, TMEM220, TMEM259, TMEM41B, TMEM43, TMEM60, TMOD3, TNC, TNFRSF10D, TNFRSF11A, TNFRSF25, TNXB, TOMM20, TOX4, TPI1, TPM1, TPM2, TPRKB, TRA2A, TRAPPC10, TRAPPC2, TREM2, TRIM54, TRIM69, TRIO, TRIOBP, TRMT10C, TRMT2B, TRMT5, TRPM7, TSLIG1, TSLIG3B, TSLP, TSPAN15, TSPAN3, TSTD2, TTBK2, TTC1, TTC32, TTF1, TUBA1B, TUBA1C, TUBA8, TUSC1, TXLNA, TXNDC17, TXNDC9, TYRP1, U2AF1, UAP1L1, UBALD1, UBE2E1, UBE3C, UBL3, UBR4, UBR7, UCN, UFSP2, UPF3A, UQCC2, UQCR11, UQCRB, UQCRC1, UQCRFS1, UQCRH, UQCRQ, UROS, USF1, USP28, USP34, USP53, VAMP5, VARS2, VAX2, VBP1, VCP, VCPIP1, VDAC1, VDAC2, VGLL2, VGLL4, VMP1, VPS29, VPS53, VTI1B, VWC2, WDR93, WEE1, WNT9B, WSB1, WWC2, XBP1, XKR8, XRCC2, YAE1, YEATS4, YIPF4, YKT6, YWHAE, YWHAG, YWHAH, ZBED11, ZBTB34, ZBTB38, ZBTB6, ZC3H15, ZC3H18, ZC3H7B, ZCCHC10, ZCWPW1, ZDHHC21, ZFX, ZMYM2, ZNF14, ZNF141, ZNF154, ZNF180, ZNF2, ZNF20, ZNF232, ZNF28, ZNF283, ZNF366, ZNF383, ZNF408, ZNF41, ZNF417, ZNF423, ZNF429, ZNF432, ZNF443, ZNF460, ZNF48, ZNF480, ZNF485, ZNF497, ZNF502, ZNF506, ZNF517, ZNF543, ZNF574, ZNF577, ZNF587B, ZNF615, ZNF626, ZNF629, ZNF665, ZNF677, ZNF746, ZNF780B, ZNF785, ZNF800, ZNF808, ZNF813, ZNF836, ZNF852, ZNF90, ZNHIT1, ZNHIT3, ZNRF2, ZSCAN31, ZXDA
Column: Table2.XLSX-1210DEG-Unnamed_0
Caption: Click here for additional data file

Genes (439): ABITRAM, ACAA1, ACYP1, ACYP2, ADPRS, AGT, AIDA, AK6, ALDH6A1, AMT, ANAPC11, ANK1, ANKRD49, ANP32B, AOPEP, APLNR, APOLD1, ARL4A, ARLN, ARMCX2, ART3, ATF4, ATXN7L3, BDH2, BLVRB, BRK1, BTBD6, BTF3, BTN3A2, BZW2, C11orf71, C14orf119, C15orf61, C18orf32, C1orf105, C1orf54, C4orf46, CAMTA1, CCDC142, CCDC167, CCDC3, CCDC51, CCDC59, CCL14, CCNB1IP1, CCNG1, CCNH, CDKN2C, CEBPB, CEBPZ, CEP85L, CFAP68, CGRRF1, CHCHD1, CHCHD10, CHCHD2, CHCHD4, CHCHD7, CIMAP3, CLEC2B, CMC1, CMC4, COA4, COA6, COL15A1, COMMD3, COMMD6, COPS5, COQ3, COX14, COX4I1, COX7A1, COX7A2, COXFA4, CPNE4, CRELD2, CRYM, CTBP2, CWC15, CXXC1, CYP4F12, DAB1, DBI, DCTN6, DHX32, DIABLO, DIPK1C, DKC1, DKK3, DNASE1L1, DRG1, DUSP28, DUT, DYNC1I2, DYNLT1, DYRK4, EAPP, ECI2, ECRG4, EEF1B2, EEF1D, EEF1E1, EFNA1, EIF2S2, EIF4A2, EMG1, EOLA1, EOLA2, EPDR1, ETNPPL, FAM162A, FAM216A, FAM220A, FAM229B, FAM47E, FAM81B, FAU, FEZ1, FHL2, FKBP9, FRMD3, FRMD5, FRMD6, FSAF1, FTL, GADD45A, GGCT, GIMAP4, GLO1, GNG5, GPANK1, GSTA4, GSTM1, GSTM3, GSTO1, GSTZ1, GTF3C6, GYPC, H1-2, H2AC25, H2AZ1, H2BC5, HBB, HMGN2, HMGN3, HP, HSPB3, HYLS1, HYPK, IER3, IFITM3, IFT25, IKBKG, IMMP2L, INKA1, INTS12, INTS8, IRS2, ISCU, ISG15, ITGB3BP, ITM2A, KGD4, KIF9, KITLG, KLHDC9, KRT10, LAMTOR2, LAMTOR5, LGALS3, LGALS9, LIAT1, LIPT1, LMOD2, LMTK1, LRRC49, LSM1, LSM7, LYSMD2, MAD2L1BP, MAGEH1, MAGT1, MAP1LC3B, MB, MCEE, MCTS1, MED19, MICOS13, MKKS, MLPH, MOB4, MPPE1, MRPL13, MRPL15, MRPL16, MRPL20, MRPL22, MRPL27, MRPL32, MRPL33, MRPL34, MRPL40, MRPL52, MRPL54, MRPL57, MRPS18C, MRPS22, MRPS23, MRPS31, MRPS33, MT1HL1, MTERF3, MTUS2, MTX2, MXI1, MXRA7, MYD88, MZT2A, NAA20, NAA38, NBEAL1, NDN, NDUFA12, NDUFA13, NDUFAB1, NDUFAF2, NDUFAF3, NDUFAF5, NDUFB1, NDUFB10, NDUFB3, NDUFB6, NDUFB9, NDUFS4, NDUFV3, NFIL3, NFU1, NGRN, NHP2, NIF3L1, NME7, NOC3L, NOL7, NOP10, NPM1, NR0B2, NRM, NT5C3A, NUDT6, NXN, OMD, OPHN1, OSGEPL1, OXER1, OXSM, PDCD10, PDHB, PDRG1, PDZD11, PFDN4, PFDN5, PGAP4, PHF11, PIGF, PIGP, PIGT, PIH1D1, PIN4, PJA1, PKIG, PLGRKT, PLSCR3, POLR2G, POLR2I, POMP, POP5, PPA1, PPA2, PPIL3, PRADC1, PRDX2, PRDX4, PRICKLE4, PRKACB, PRORP, PRPH, PSMA2, PSMB5, PSMD10, PSME1, PSMG2, PTGDS, PTGES3, RAB20, RAB5IF, RAB9A, RABEPK, RAC1, RASAL3, RBIS, RBKS, RBP7, RGS2, RNF113A, RNF181, RPA3, RPL10A, RPL11, RPL13, RPL22, RPL22L1, RPL23, RPL23A, RPL26L1, RPL27, RPL27A, RPL29, RPL31, RPL32, RPL34, RPL37, RPL37A, RPL39, RPL4, RPL41, RPL7, RPL7L1, RPS10, RPS12, RPS14, RPS15, RPS17, RPS18, RPS19, RPS21, RPS23, RPS24, RPS27A, RPS27L, RPS29, RPS3A, RPS4Y1, RPS5, RPS7, RPSA, RRAGA, S100A1, S100A13, S100A4, SDR39U1, SERTAD2, SH3BGR, SH3KBP1, SH3RF2, SKIC8, SKP1, SLC14A1, SLC35D4, SLC35F1, SMARCE1, SMCO4, SMG8, SMIM12, SMIM15, SMIM19, SNAPIN, SNPH, SNRNP35, SNRPD2, SNRPE, SNRPF, SNRPG, SNRPN, SNX7, SOX15, SPAG7, SPATA24, SPCS1, SPRED3, SRP14, SSR4, STAT4, SULT1A1, SULT1A2, SUMO4, SURF1, SYT2, TCEAL4, THTPA, TIMM10, TIMM23, TIMM8B, TIMM9, TKTL1, TMA7, TMEM126A, TMEM126B, TMEM220, TMEM60, TOMM20, TPI1, TPM1, TPRKB, TRIM69, TRIOBP, TRMT10C, TRMT5, TSLIG1, TTC1, TTF1, TUBA1B, TUBA1C, TUSC1, TXNDC17, UBE2E1, UBR7, UFSP2, UQCR11, UQCRB, UQCRC1, UQCRFS1, UQCRH, UQCRQ, VARS2, VDAC1, VDAC2, VGLL4, VPS29, VTI1B, WEE1, XKR8, YAE1, YWHAG, ZBED11, ZNF423, ZNF574, ZNF629, ZNHIT1, ZNHIT3
Column: Table2.XLSX-441overlop-ID
Caption: Click here for additional data file

Genes (57): ACAA1, AK6, ALDH6A1, AMT, BDH2, COQ3, COX4I1, COX7A1, COX7A2, COXFA4, DUT, ETNPPL, GSTZ1, LIPT1, MCEE, NDUFA12, NDUFA13, NDUFAB1, NDUFB1, NDUFB10, NDUFB3, NDUFB6, NDUFB9, NDUFS4, NDUFV3, NME7, NT5C3A, OXSM, PDHB, PIGF, PIGP, PIGT, POLR2G, POLR2I, PPA1, PPA2, PSMA2, PSMB5, PSMD10, PSME1, PTGDS, PTGES3, RNF181, RPS27A, SKP1, THTPA, TKTL1, TPI1, TPM1, TRIM69, UBE2E1, UQCR11, UQCRB, UQCRC1, UQCRFS1, UQCRH, UQCRQ
Column: Table2.XLSX-58hub_gene-ID
Caption: Click here for additional data file

Genes (156): ABO, ADAMTS7, ADORA2A, AGT, ALS2CL, ANGPTL4, ANKRD13B, ANKS1A, APOA5, APOC3, ARHGAP26, ARHGAP42, ARHGEF26, ATP1B1, BCAP29, BCAR1, BCAS3, BMAL1, BMP1, C2, CAMSAP2, CCDC92, CCM2, CDC123, CDH13, CDKN1A, CDKN2A, CENPW, CFDP1, CFTR, COL4A1, COL4A2, COL6A3, COPRS, CORO6, CTR9, CXCL12, CYP17A1, DAB2IP, DHX58, DNAJC13, EDNRA, FCHO1, FGD6, FGF5, FHL3, FIGN, FLT1, FN1, FOXC1, FURIN, GIP, GOSR2, GPR22, HDAC9, HDGFL1, HHAT, HHIPL1, HNF1A, HNRNPD, HNRNPUL1, HOXC4, HP, HSD17B12, HTRA1, IL5, IL6R, IRAG1, IRS1, ITGB5, KCNE2, KLF4, KLHDC10, KSR2, LMOD1, LOX, LPA, LPL, LRP1, MAD1L1, MAD2L1, MAP3K1, MAP3K7CL, MC4R, MCF2L, MFGE8, MRAS, N4BP2L2, NAT2, NBEAL1, NCK1, NDUFA12, NME7, NOS3, PALLD, PARP12, PCIF1, PCSK9, PDE3A, PDE5A, PDGFD, PECAM1, PEMT, PI16, PLCG1, PLEKHG1, PLG, PLTP, PPP2R3A, PRDM16, PRDM8, PRIM2, PRKCE, PROCR, PRXL2A, PSMA3, RAC1, RAD50, RGS12, RHOA, RPL17, RTP3, SCARB1, SERPINA1, SERPINH1, SH2B3, SH3PXD2A, SHROOM3, SIPA1, SLC22A4, SMAD3, SMARCA4, SMG6, SNRPD2, SORT1, STAG1, STBD1, SWAP70, TDRKH, TEX2, TGFB1, TIPARP, TNS1, TRIB1, TRIM22, TRIM5, TRIM6, TRIP4, TSPAN14, UBE2Z, VEGFA, ZC3HC1, ZFPM2, ZNF589, ZNF827, ZNF831
Column: Table1.XLSX-158Maker-Official_gene_symbol; Table1.XLSX-158Maker-Ensembl_gene_id
Caption: Click here for additional data file

Genes (66): ACTBL2, AP4B1, ATG5, BAG3, BLK, CACNB4, CCDC136, CCND1, CD247, CDKN1A, CSK, CTSB, DDX6, DGKQ, DNAJC18, DNASE1L3, FCGR2C, FCGR3B, FHOD3, FLNC, FNDC3B, HLA-DQB1, HLA-DRA, HLA-DRB1, HSPB7, IL12A, IL12RB1, IL12RB2, IRF1, IRF5, IRF8, ITGAM, JAZF1, KIAA0319L, LIMK1, LSM3, MTSS1, NAB1, NCF2, NFKB1, NMB, NOTCH4, NSF, PRKCA, PRR12, PSORS1C1, PTPN11, PTPN22, PXK, SLC35F1, SMARCB1, SMARCD3, STAT1, STAT3, STAT4, SVIL, SYNPO2L, TNFAIP3, TNIP1, TNPO3, TTN, TYK2, VTI1A, YDJC, ZBTB17, ZNF592
Column: Table1.XLSX-GWAS_5E-8-REPORTED_GENE_S
Caption: Click here for additional data file

Genes (41): ARHGAP31, ATG5, BAG3, BLK, CCND1, CD247, CSK, DDX6, DGKQ, DNAH11, DNASE1L3, FHOD3, FLNC, FNDC3B, GSDMA, GSDMB, IL12RB1, IL12RB2, IRF5, ITGAM, JAZF1, KIAA0319L, NAB1, NFKB1, NMB, NUP85, PRKCA, PRR12, PTPN11, PXK, SHKBP1, SMARCD3, STAT3, STAT4, SYNPO2L, TNIP1, TNPO3, TYK2, VTI1A, XYLT1, ZBTB17
Column: Table1.XLSX-GWAS_5E-8-SNP_GENE_IDS
Caption: Click here for additional data file

Genes (224): ABO, ADAMTS7, ADORA2A, AGT, ALS2CL, ANGPTL4, ANKRD13B, ANKS1A, APOA5, APOC3, ARHGAP26, ARHGAP31, ARHGAP42, ARHGEF26, ATG5, ATP1B1, BAG3, BCAP29, BCAR1, BCAS3, BLK, BMAL1, BMP1, BOC, C2, CACNB4, CAMSAP2, CCDC92, CCM2, CCND1, CD247, CDC123, CDH13, CDHR5, CDKN1A, CDKN2A, CENPW, CFDP1, CFTR, COL4A1, COL4A2, COL6A3, COPRS, CORO6, CSK, CTR9, CXCL12, CXCR5, CYP17A1, DAB2IP, DDX6, DGKQ, DHX58, DNAH11, DNAJC13, DNASE1L3, EDNRA, FCGR3B, FCHO1, FGD6, FGF5, FHL3, FHOD3, FIGN, FLNC, FLT1, FN1, FNDC3B, FOXC1, FURIN, GIP, GOSR2, GPR22, GSDMA, GSDMB, HDAC9, HDGFL1, HHAT, HHIPL1, HLA-DPA1, HLA-DQB1, HLA-DRA, HLA-DRB1, HNF1A, HNRNPD, HNRNPUL1, HOXC4, HP, HSD17B12, HTRA1, IL12RB1, IL12RB2, IL5, IL6R, IRAG1, IRF5, IRS1, ITGAM, ITGB5, JAZF1, KCNE2, KIAA0319L, KLF4, KLHDC10, KSR2, LIMK1, LMOD1, LOX, LPA, LPL, LRP1, LSM3, MAD1L1, MAD2L1, MAP3K1, MAP3K7CL, MC4R, MCF2L, MFGE8, MRAS, N4BP2L2, NAB1, NAT2, NBEAL1, NCF2, NCK1, NDUFA12, NFKB1, NMB, NME7, NOS3, NOTCH4, NSF, NUP85, OPN1SW, PALLD, PARP12, PCIF1, PCSK9, PDE3A, PDE5A, PDGFD, PECAM1, PEMT, PHTF1, PI16, PLCG1, PLEKHG1, PLG, PLTP, PPP2R3A, PRDM16, PRDM8, PRIM2, PRKCA, PRKCE, PROCR, PRR12, PRXL2A, PSMA3, PSORS1C2, PTPN11, PTPN22, PXK, RAC1, RAD50, RGS12, RHOA, RPL17, RTP3, SCARB1, SCT, SERPINA1, SERPINH1, SH2B3, SH3PXD2A, SHKBP1, SHROOM3, SIPA1, SLC22A4, SLC35F1, SMAD3, SMARCA4, SMARCB1, SMARCD3, SMG6, SNRPD2, SORT1, SPATA24, ST18, STAG1, STAT3, STAT4, STBD1, SWAP70, SYNPO2L, TDRKH, TEX2, TGFB1, TIPARP, TNIP1, TNPO3, TNS1, TRIB1, TRIM22, TRIM5, TRIM6, TRIP4, TSPAN14, TTN, TYK2, UBE2Z, VEGFA, VTI1A, XYLT1, YDJC, ZBTB17, ZBTB9, ZC3HC1, ZFPM2, ZNF589, ZNF592, ZNF827, ZNF831
Column: Table1.XLSX-231gene-Official_gene_symbol; Table1.XLSX-231gene-Ensembl_gene_id
Caption: Click here for additional data file

Paper: PMC8867041
